Paper: PMC11332813
Gene lists read by software from the paper's tables and supplementary files (Rummagene). Names were converted to human gene symbols, whatever the organism studied; row order is not kept.

Column: mmc1.docx-2-Genes1
Genes (21): BAK1, BID, COL1A1, COL1A2, COL3A1, COL6A1, CTSB, CTSK, CTSS, ITPR2, NDUFA10, NDUFA9, NDUFS1, NDUFS3, NDUFV2, PDHB, PDHX, SUCLA2, SUCLG1, TGFB3, UQCRC1
